Source: Rummagene, which extracts columns of genes from supplementary tables. Genes are given as human symbols even where the study used another organism, and not in the table's order.

Genes (14): CATSPER1, CATSPER4, CLIC1, BEST2, CACNG6, BEST4, CATSPER2, CATSPERG, CLCA2, CLCA4, CATSPERZ, SCN7A, LRRC8E, CLCA1
Column: 12864_2019_Article_5871.nxml--HGNC_Symbol
Caption: synteny analysis to identify orthologous loci in zebra finch and chicken. We identified 94 (**2**)  Ion channel genes missing in the zebra finch genomeMissing in finchesBEST2Missing in PasseriformesCATSPER2BEST4CLCA1CLCA2CLCA4Missing in NeognathaeCATSPERGCATSPER1CATSPER4CLIC1Missing in all birdsCACNG6LRRC8EUnique to mammalsSCN7ACATSPERZCLCNKA or CLCNKB

Genes (54): BEST3, CACNA1F, SCN5A, ASIC3, CACNA1G, CLCN5, ITPR1, ANO9, SCN3A, ASIC5, ANO7, ITPR2, ANO5, CLCNKA, CACNA1B, ASIC2, SCN10A, LRRC8A, ASIC1, CACNA1I, CLIC2, ASIC4, CLIC4, CLCN3, ANO4, CLCC1, SCNN1A, SCN8A, CACNA1D, BEST1, ANO2, CACNA1S, CLCN1, SCN1A, CACNA1E, CLCN7, CATSPERB, SCN4A, CATSPERE, TPCN1, LRRC8D, SCN2A, SCN9A, ANO8, ANO3, CLCN4, ANO1, ANO6, ANO10, CLIC6, CATSPERD, CACNA1H, ITPR3, TPCN2
Column: 12864_2019_Article_5871.nxml--Alternate_name

Genes (69): CACNB2, SCNN1G, ASIC4, CLCN4, ITPR3, LRRC8C, SCN9A, SCN4B, ANO8, RYR1, CACNA1I, CLIC4, CACNA1B, SCN8A, SCN1A, RYR3, RYR2, ANO4, CACNB4, CLCN1, LRRC8B, ANO9, CLCN6, SCN3B, SCN4A, CACNA1A, BSND, CACNB3, CACNA2D2, CACNG1, CACNG4, CACNA1H, SCN2B, CACNA1G, NALCN, CACNA1C, CACNG2, ANO10, CACNA1S, SCN11A, CLCN3, CACNG3, LRRC8D, CLCN2, CACNA2D4, SCN3A, CACNA2D1, ITPR1, ANO3, ITPR2, ANO5, CFTR, CACNA1F, ANO6, CACNA1E, TPCN1, CACNB1, LRRC8A, BEST3, ANO2, CLIC5, CACNG5, CLCN7, SCN5A, CACNA2D3, SCN10A, SCN2A, ANO1, CACNA1D
Column: 12864_2019_5871_MOESM1_ESM.xlsx-S1-Table_S1_Synteny_analysis_model_completeness_sequence_recovery_chicken_orthologs_and_EST_evidence_for_ion_channel_genes_in_the_zebra_finch_genome
Caption: We next searched for the orthologous genes in zebra finch using the following pipeline: (**1**)  Table S1. Documents synteny analysis, chicken orthologs, model completeness, sequence recovery data, and EST evidence for ion channel genes in the zebra finch genome. Table S2. details evidence supporting gene loss conclusions. (XLSX 29 kb)

Genes (54): ANO9, CACNA1F, SCN1A, SCNN1A, ANO5, ASIC5, ITPR1, ANO4, ANO8, CLCN4, ASIC1, CLIC4, ANO10, ANO3, SCN5A, BEST1, SCN2A, CACNA1S, CACNA1E, CATSPERE, CLCN7, CACNA1I, ASIC2, LRRC8D, BEST3, SCN10A, ITPR2, CLNS1A, CACNA1D, TPCN1, CACNA1G, CLIC6, CATSPERD, CACNA1H, SCN4A, SCN8A, ITPR3, CATSPERB, CLCN5, ANO1, SCN9A, ANO7, ASIC4, CLIC2, CLCNKA, TPCN2, ANO6, CLCN1, CLCN3, LRRC8A, SCN3A, ASIC3, CLCC1, CACNA1B
Column: 12864_2019_5871_MOESM1_ESM.xlsx-S1-Unnamed_1

Genes (12): LRRC8E, CACNG6, CLCNKA, BEST2, SCN7A, CATSPER1, CATSPERZ, CATSPER4, CATSPERG, BEST4, CLCNKB, CLIC1
Column: 12864_2019_5871_MOESM1_ESM.xlsx-S2-Table_S1_Evdience_for_ion_channel_gene_loss

Paper: PMC6679542
